Gene lists read by software from the paper's tables and supplementary files (Rummagene). Names were converted to human gene symbols, whatever the organism studied; row order is not kept.

Genes (6): VIM CDH2 CLDN1 ZEB1 CDH1 TJP1
Column: elife-97373-fig1-figsupp1-data1.xlsx-Figure_S1D-Unnamed_0; elife-97373-fig1-figsupp4-data1.xlsx-Figure_S4G-Unnamed_0; elife-97373-fig3-figsupp2-data1.xlsx-Figure_S2D-Unnamed_0

Genes (6): VIM CDH2 CDH1 CTNNB1 ZEB1 CLDN1
Column: elife-97373-fig1-figsupp2-data1.xlsx-Figure_S2D-Unnamed_0

Genes (7): ZEB1 CDH1 CLDN1 VIM CTNNB1 TJP1 CDH2
Column: elife-97373-fig1-figsupp3-data1.xlsx-Figure_S3H-Unnamed_0

Genes (8): TJP1 CLDN1 SNAI1 VIM ZEB1 CDH1 CDH2 SNAI2
Column: elife-97373-fig3-figsupp1-data1.xlsx-Figure_S1D-Unnamed_0

Genes (8): CDH2 CLDN1 CTNNB1 CDH1 TJP1 ZEB1 VIM SNAI1
Column: elife-97373-fig5-figsupp2-data1.xlsx-Figure_S2E-Unnamed_0

Paper: PMC12017773
